Source: Rummagene, which extracts columns of genes from supplementary tables. Genes are given as human symbols even where the study used another organism, and not in the table's order.

Genes (9): C3, C5, C6, C8B, CD46, CFHR2, CFHR4, CFHR5, CRP
Column: 41435_2024_Article_310.nxml-Table_1-Gene_name

Genes (39): C1QA, C1QB, C1QBP, C1QC, C1R, C1S, C2, C3, C4A, C4BPA, C4BPB, C5, C6, C7, C8A, C8B, C8G, C9, CD46, CD55, CD59, CFB, CFD, CFHR1, CFHR2, CFHR3, CFHR4, CFHR5, CFI, CFP, CLU, CRP, MASP1, MASP2, MBL2, SERPINA1, SERPINB10, SERPING1, VTN
Column: 41435_2024_310_MOESM1_ESM.pdf-0-Gene_name

Paper: PMC11832413
